Gene lists read by software from the paper's tables and supplementary files (Rummagene). Names were converted to human gene symbols, whatever the organism studied; row order is not kept.

Genes (19): AKT1, APC, ARID1A, BCOR, BRAF, BRCA1, BRCA2, CHD4, CTNNB1, DICER1, FOXL2, KRAS, NF1, PIK3CA, POLE, PTEN, SMARCA4, SOX2, TP53
Column: medicina-61-02246.nxml-Table_2-Unnamed_0

Paper: PMC12734424
